Paper: PMC12017222
Gene lists read by software from the paper's tables and supplementary files (Rummagene). Names were converted to human gene symbols, whatever the organism studied; row order is not kept.

Column: 4168719.f1.pdf-5-Gene
Genes (6): GAPDH STAT4 IL4R STAT6 TLR4 IL1B
